Paper: PMC7025138 (part 9 of 13)
Gene lists read by software from the paper's tables and supplementary files (Rummagene). Names were converted to human gene symbols, whatever the organism studied; row order is not kept.

Column: mmc2.xlsx-Table_S6-Unnamed_452
Genes (23): APOA2, CD200R1, CELF6, COPS4, CPNE6, CYP26A1, DYNC1I2, EFNA1, FNDC9, LRTOMT, NAPRT, NOA1, NTSR2, OR4C16, PDIA4, PEX2, PGPEP1, PODXL2, PRDM6, PRKAG2, RGS13, SPRR4, SSH1

Column: mmc2.xlsx-Table_S6-Unnamed_453
Genes (21): ACD, BCS1L, BEAN1, BFAR, CACNG7, CD300LF, CUBN, DCUN1D4, EPHA3, GBP4, ICA1L, IGSF21, JRKL, LRATD1, MAP3K4, NPPB, RNF139, RNF7, RPS10, SV2C, ZMYND11

Column: mmc2.xlsx-Table_S6-Unnamed_454
Genes (22): ADAM23, ALKBH3, COQ7, CPSF2, CSTF2T, ELAPOR2, IKZF2, ITIH5, KCNMB4, MFAP1, MYADML2, OR6S1, OSCAR, PARP6, PCYOX1, PODXL2, PRKDC, PRPF40A, PTK6, SYT9, TRABD, VEZF1

Column: mmc2.xlsx-Table_S6-Unnamed_455
Genes (23): BNIPL, CCDC152, CCDC163, CHAT, COL2A1, FAM110B, FKBP5, FXYD7, KRTAP19-3, MAGEA11, MEF2C, MLLT6, NAA60, NSMF, PER2, PHLDA3, RBBP9, RNF7, SIAH1, SMC6, SUMO4, TMCC1, TPPP

Column: mmc2.xlsx-Table_S6-Unnamed_456
Genes (23): BCL2L12, BMPR1A, BRCA2, CCDC57, COX10, CPSF2, FOSL1, H3-3B, IDH3B, INTS2, IRAG1, LIPK, MXRA8, NCAN, OR9H1, PLCXD1, RAP2A, SINHCAF, SLC4A9, SLU7, UVRAG, VCL, ZNF597

Column: mmc2.xlsx-Table_S6-Unnamed_457
Genes (23): ARMC1, ASIP, BBC3, CCDC148, CDC25B, HHLA2, LNP1, LRFN5, LRRTM4, MTHFR, NDC1, NEU1, OR3A2, OR6C6, OSGEP, RNF122, SLC6A11, SMC6, SOD3, TEX9, TMEM50B, UBTF, ZEB2

Column: mmc2.xlsx-Table_S6-Unnamed_458
Genes (22): ANKRD7, CLEC7A, CSTF2, EIF5AL1, ERICH6B, F7, GAPDH, KRTAP5-10, MGMT, MPZL2, NDOR1, NPM2, PAIP1, PATE1, PDE4DIP, RBM6, SINHCAF, TMOD4, TRIM38, UCMA, YTHDC2, ZNF324

Column: mmc2.xlsx-Table_S6-Unnamed_459
Genes (23): ACSF2, ACSS2, ARPP19, CCDC15, CIBAR2, CLDN10, CST1, ELN, FOXA1, GPATCH11, IFNK, IL36G, KDM8, KIAA0513, NKX6-2, OR52B2, PHF24, SLC46A3, SLC6A11, TAF9, TRPM8, VAPB, WDR44

Column: mmc2.xlsx-Table_S6-Unnamed_460
Genes (24): ABHD12B, ACADVL, APLNR, ARMC5, CARF, DCLK3, DISP2, FGF11, GHRH, LYPD6, MRPL51, MUC16, NDOR1, NXF1, OSTC, PAPOLG, PTPRU, RBM44, SNAP29, TBX6, TMEM186, TRMT6, ZNF217, ZSCAN5B

Column: mmc2.xlsx-Table_S6-Unnamed_461
Genes (24): ANKMY1, ANTXR2, ARHGAP5, CDH1, DMRT1, DPP3, DRAM2, ELN, ENTREP2, ERBB3, GRIK4, GRK2, HECW1, HMGA1, KBTBD11, KRT222, LAGE3, MATCAP1, NUTM2G, PEBP4, PLS1, SRRM2, TAF1, TIPIN

Column: mmc2.xlsx-Table_S6-Unnamed_462
Genes (24): ABCC10, AK4, CDK20, CDK8, CGN, CNIH3, CNTN2, DHRS2, DUSP21, KCNK18, LTB4R2, NVL, P2RX1, PMM1, RPL26, RPS6KA3, SCNM1, TBX6, TEX36, TMEM14B, TMTC1, TNPO1, TTLL7, ZNF628

Column: mmc2.xlsx-Table_S6-Unnamed_463
Genes (20): ABCF3, ASAH2, ASPRV1, CRADD, DMP1, FAIM, GARNL3, GBP3, GCNT3, KIRREL3, LYPLAL1, METTL2A, NUDT15, OR2G2, PHB1, PLET1, PLS1, PPP1R13B, SMAD4, USP7

Column: mmc2.xlsx-Table_S6-Unnamed_464
Genes (23): ACYP1, CA7, DNAAF2, FBXO30, FGF12, FKBP1A, FOXP3, LALBA, MTMR2, NAA10, OFD1, OR2D2, PNRC1, PRUNE2, RALGPS1, RDH16, RNF39, SLC25A33, TDRD3, TLR6, TMEM235, YTHDF2, ZNF628

Column: mmc2.xlsx-Table_S6-Unnamed_465
Genes (23): ADCK1, AKR1D1, AP4S1, BTBD3, CFAP73, CP, EXOC4, FAIM, FZD3, GRIA2, IER2, KSR1, NCSTN, NUP62CL, OR6C76, PPP2CB, RRAS2, RTN3, TUBGCP3, XIRP1, ZNF718, ZNF732, ZNF738

Column: mmc2.xlsx-Table_S6-Unnamed_466
Genes (23): ABCA13, ALYREF, CEP89, CERS6, FBXO2, FEN1, HMX3, HORMAD2, IFNG, IQCH, MRPL3, NDUFV3, OPN3, PITPNM2, PROKR2, SPATA31D3, SUN1, TEK, TM9SF3, TMEM213, VHL, ZCCHC13, ZNF160

Column: mmc2.xlsx-Table_S6-Unnamed_467
Genes (23): CNTROB, DBP, JKAMP, KRTAP10-9, LCA5, LYRM2, METAP2, MMP7, MRPL11, NXPE4, OR8A1, OR8H3, PALD1, SEMG1, SH2D4A, SPDYE3, TAS2R60, TDRD3, TGFBRAP1, TRIM14, TRIM25, VIPAS39, ZNF133

Column: mmc2.xlsx-Table_S6-Unnamed_468
Genes (22): ALG13, CDH4, CFL2, CMTM3, DEFB113, DNAI1, DVL2, ESRRB, FZD3, HAVCR1, HOMER3, IFNA14, KRT83, MAPK1IP1L, NPL, OR1C1, PLAAT5, SLC5A12, SOHLH1, SP4, TMEM223, ZNF326

Column: mmc2.xlsx-Table_S6-Unnamed_469
Genes (23): BMP3, CCSER1, CDH26, DAGLB, DNAJA2, FOXC2, GARIN1A, GRTP1, HMX3, IL21R, KHDC1L, KRT40, MOCS2, PARP2, RING1, SMYD4, SUDS3, TAFA1, TBC1D5, TFAP2B, TMEM68, ZNF146, ZNF184

Column: mmc2.xlsx-Table_S6-Unnamed_470
Genes (23): ATRAID, CCL18, CLDN19, DCAF17, DEAF1, F11, FAM135B, FANCC, HEMK1, KIAA1549L, KRT74, KRTAP10-1, KRTAP10-9, MAP1B, MYCBPAP, PHF23, PLCB4, SCAF8, SNAPC2, SPATA17, TAF12, TBC1D1, ZNF280C

Column: mmc2.xlsx-Table_S6-Unnamed_471
Genes (22): ARHGDIA, BBS7, BRINP1, CDH4, CTNS, ELK1, GOLGA7B, H2AB2, HOXD3, ITM2A, LYPD4, MRPL13, MUC7, PLA2G2E, SEC23A, SYNE4, TAS1R2, TES, TMEM232, UQCR10, USP49, WNT3A

Column: mmc2.xlsx-Table_S6-Unnamed_472
Genes (23): ABL2, ANO10, ATP2C1, CHTF18, CLEC2L, COMMD7, CYP2J2, GEM, IL17A, KRT79, LMNTD1, MSH4, NHLRC1, PORCN, PRG4, RSAD1, SHE, SRPRA, TAFA1, TENT5B, TMED10, TPRA1, TRPV5

Column: mmc2.xlsx-Table_S6-Unnamed_473
Genes (23): ASB14, BTBD17, CPEB3, DND1, DPEP1, ENTPD3, EYS, FAM169A, FAM9A, FZD6, HTRA4, ITGAX, KRTAP10-1, MINPP1, PRPF19, PSTPIP2, RDH13, SCEL, SLC25A18, TAS2R13, TPRX1, XRN1, ZCCHC4

Column: mmc2.xlsx-Table_S6-Unnamed_474
Genes (23): ACVR1B, ADAMTS10, ARMC9, ATG3, CHGA, CSRP2, EFCAB7, EFHD1, FBN3, H2AB2, INPP5E, KHSRP, NTNG2, OR5M11, OVGP1, RS1, SASS6, SCGN, SLAIN2, SRL, TEX261, ZFP42, ZNF641

Column: mmc2.xlsx-Table_S6-Unnamed_475
Genes (21): ACTRT3, CDKN2C, CLEC2L, CLN8, DGKE, ETV6, FFAR3, GPR34, IFNA8, MVB12A, NXPH2, OR52D1, PCDHGA4, PRL, RBX1, STK36, TGIF1, TRAF3IP3, WRNIP1, ZBTB14, ZNF678

Column: mmc2.xlsx-Table_S6-Unnamed_476
Genes (22): ARL8A, ASL, CCDC34, CHERP, CLRN1, DENND2C, DIPK1C, EIF2B2, EYS, IFNA10, KISS1R, KRTAP12-1, KRTAP13-3, LTBR, MTF2, NDUFS5, PTGES3, SETD3, SNRNP70, TCHHL1, THRA, ZMPSTE24

Column: mmc2.xlsx-Table_S6-Unnamed_477
Genes (23): AHSA1, B3GNT3, CATSPERT, CERS4, CHCHD4, CHRDL2, CIBAR1, CYTL1, GGA1, GPNMB, JPH4, MAGEE2, MBD3L1, NUDT16, ONECUT3, OR2C1, OR5I1, SCGN, TOX, TRIAP1, TXNDC11, ZNF689, ZNF701

Column: mmc2.xlsx-Table_S6-Unnamed_478
Genes (22): ARB2A, ARCN1, CCN1, CCNF, CPB2, CYP1B1, GFRA1, MAN2A2, MAP2K6, NCBP2, NEK10, PABPN1L, PCDHGA4, PDE4B, PIAS2, SRFBP1, TAS2R1, TAS2R41, TMEM101, TMEM145, USP36, ZNF69

Column: mmc2.xlsx-Table_S6-Unnamed_479
Genes (23): ACTG2, ATP2C2, CA13, CCL24, CSNK1A1, CWC15, DDB2, FAM135A, GPM6B, HMCN1, KISS1R, KLF14, NRCAM, PRKACG, PROKR1, PTPN13, RABEP2, RHBDF2, SAMD5, TNFRSF10A, UBE2K, VAV1, VPS35

Column: mmc2.xlsx-Table_S6-Unnamed_480
Genes (23): ARHGEF38, ASTN2, BLID, BPIFA3, CA11, DVL3, EYA3, JPH4, KALRN, KLK7, LRRC46, MSRA, OR2AG1, PIMREG, RET, RFPL4B, SNRNP40, SNX19, STAU2, TCN1, TMEM234, TMEM38B, TUT4

Column: mmc2.xlsx-Table_S6-Unnamed_481
Genes (22): CARTPT, CKAP4, CSNK1E, CYP20A1, DCHS1, DNLZ, ENC1, INS-IGF2, KRT31, KRT71, LEUTX, MAD1L1, NR0B1, PIAS2, POLR2K, RBFOX2, RREB1, SLC16A3, TIMM8A, UGP2, UNC50, WT1

Column: mmc2.xlsx-Table_S6-Unnamed_482
Genes (22): ACTN2, AXDND1, BOLA1, CCDC63, COPS4, CWC15, DEF8, EFEMP1, GPC3, GRM3, JAK3, MIS12, MLLT10, OR8U9, PGAP1, PKD1L2, PKLR, RBFOX3, TP53I11, TRIM77, UGGT1, UPP1

Column: mmc2.xlsx-Table_S6-Unnamed_483
Genes (21): AGFG2, BCAS3, BPIFC, CDH10, CPA2, CRTAC1, DCUN1D4, EMILIN1, EZH1, FABP5, GABRA5, LRRC46, MAPK9, NANOG, PRR7, QSER1, RAB28, S100A12, SELPLG, SH3BP5, ZNF318

Column: mmc2.xlsx-Table_S6-Unnamed_484
Genes (23): CC2D2B, CPT1C, CSTF2T, EIF4ENIF1, GDI1, KCNMB3, KLK5, KRTAP19-6, MT1A, NACC2, NAPG, NCEH1, NNAT, PLCXD2, PRELID3A, PRELID3B, PRRT2, SEMA4A, SH2D1A, TIMM8A, ZFAND2B, ZNF598, ZNF704

Column: mmc2.xlsx-Table_S6-Unnamed_485
Genes (22): CCDC170, DCAF8L2, DENND3, FASTKD5, FGF10, GNRH1, GPRC5B, LAMA3, LARP4, MIS12, MRPL22, NDUFS2, NFE2L1, OR56A3, OR6X1, PDE2A, PTGER2, RABIF, RAC2, RAPGEF1, SLC5A1, WNT10B

Column: mmc2.xlsx-Table_S6-Unnamed_486
Genes (23): ARRDC2, DEFB108B, DTNB, FAM162B, FCHSD1, GARIN6, GCNT1, GNG13, LMBR1, MAGEB4, MEF2C, MOGAT2, NF1, OLIG1, PCDHB16, PI15, PRKD3, PRR7, SLC19A1, STRC, TOPAZ1, TRAM2, ZMYND19

Column: mmc2.xlsx-Table_S6-Unnamed_487
Genes (21): BARD1, CACNG3, DBNL, DDX46, ERCC3, FAM221A, FUT1, GTPBP6, H2AC1, HOXC4, KCNC1, NACC2, NPR3, PLEKHH3, RAP2A, RNF113B, SEC31A, SIL1, SLC25A16, TBL1X, UEVLD

Column: mmc2.xlsx-Table_S6-Unnamed_488
Genes (23): ADRM1, ARMC1, CCDC170, CFAP44, CYP4F2, DHX37, FATE1, GALNT6, GDPD2, GPR37L1, LRRC36, LYSET, NCK1, NR1D2, OR10H3, PIR, PRR23C, PTPDC1, TMSB4Y, TREML2, VDAC1, VPS26B, ZNF385C

Column: mmc2.xlsx-Table_S6-Unnamed_489
Genes (22): AAK1, ALAS1, ARHGEF7, CFHR2, COL23A1, DHDH, FBXL18, GLRA3, GPRIN3, IL36B, INA, ITPKA, MBD2, MPZL2, NOL6, PRKD3, PSMD10, SMAP2, TMEM89, YWHAZ, ZFP41, ZNF451

Column: mmc2.xlsx-Table_S6-Unnamed_490
Genes (21): ACER1, ATXN7L3, BARHL2, BOD1, CCDC150, CDK5RAP2, CRYGD, FAM221A, FBXO45, KBTBD12, KYAT1, MID1IP1, OR10R2, OR10V1, PPIC, RNF133, SLC44A2, TAF9, TRPS1, ZACN, ZNF254

Column: mmc2.xlsx-Table_S6-Unnamed_491
Genes (23): ABCA12, ACAP3, AHCYL1, CATSPER1, CNBD2, FGD1, FGF18, ISCU, KCNJ16, KRTAP10-7, KRTAP20-1, LONRF2, LRG1, NFE2L3, NR1D2, NT5C3A, OSTC, RAP2C, RRP8, SLC46A1, TAS2R4, TBPL1, UBE2G2

Column: mmc2.xlsx-Table_S6-Unnamed_492
Genes (23): ADGRL1, ANTXR2, ARPC1A, ARSI, ART5, ARX, CD34, CLDN3, GABRB1, HBG2, LEFTY2, LRRC8B, MYH3, NME6, NUP54, OCLN, PAK4, PDILT, PSTPIP1, SETD7, TMEM126A, TMEM89, UBXN7

Column: mmc2.xlsx-Table_S6-Unnamed_493
Genes (21): ARHGAP1, BMP5, DUT, EXOC7, FBXO45, GSTA1, GUCY1A2, HCN2, HEATR1, ITGA10, KLHDC8B, MED21, NOP14, OR5K2, PPP1R3F, PRDX4, S100G, SBNO1, TRIM58, UNC119, ZNF652

Column: mmc2.xlsx-Table_S6-Unnamed_494
Genes (23): ACOX3, CCT4, CDK8, CUEDC1, DAPK2, ERICH2, FGGY, GSDMC, HAPLN2, HUS1, IFI27L1, KLF4, LTV1, MTMR12, NFE2L3, QRFPR, RBM11, RNF128, STIM1, STK17A, TSPAN1, TSPYL2, VTI1B

Column: mmc2.xlsx-Table_S6-Unnamed_495
Genes (22): AP1S3, CPSF3, CRADD, GGT6, IL18, INSL6, KLC1, LIN37, NLGN1, NUP54, PDE6C, PLA2G2C, PSMB11, PXDN, RNASE12, SLX4IP, TMEM35B, TRAPPC2, UBE3D, USP37, YBX3, ZNF354B

Column: mmc2.xlsx-Table_S6-Unnamed_496
Genes (23): ADORA1, ALAS2, ARSA, CCDC116, EIF4E1B, FA2H, FNDC3B, GBA3, GDPD1, GPATCH2, GPX2, HCN2, HOXA11, IL4, KLHL26, MTMR2, RTCA, RYR1, SH3GLB1, SPEF1, TRMT2B, UMODL1, USP13

Column: mmc2.xlsx-Table_S6-Unnamed_497
Genes (22): ASB12, CGRRF1, CNGB3, FLYWCH1, FPR1, HAPLN2, HMGB4, KRTAP9-4, LOXL3, LRRC25, MAP4, OR11H6, PLIN2, POLD1, PPP2CB, PTDSS1, RDH10, RIOX2, SLC38A6, TPM2, TSPAN5, ZNFX1

Column: mmc2.xlsx-Table_S6-Unnamed_498
Genes (22): ARHGEF5, CATSPERZ, CELA1, COX11, EEF1E1, FBXO39, FSIP1, JAKMIP3, LHFPL5, LILRA1, P3H4, PARN, PLA2G2C, PSG7, RIN1, SLC6A6, SSBP2, TAS1R1, TM9SF3, TMCC2, WIPI2, ZCWPW1

Column: mmc2.xlsx-Table_S6-Unnamed_499
Genes (23): ACER2, ANKLE1, ATOH8, CASP6, CCDC116, CEBPZ, DPF3, FSHB, GNGT1, HERC6, JKAMP, KRT15, MAL2, RAB11FIP3, SIGLEC7, SLC35D1, SP2, SPTB, TMEM220, TPMT, TTC12, ZNF609, ZNF710

Column: mmc2.xlsx-Table_S6-Unnamed_500
Genes (22): ABCC2, AMIGO3, ARHGEF6, ATP5F1B, CCDC159, CFL2, CMYA5, DAW1, DISC1, FAM171A2, NDUFB6, NUCB1, OR4C15, PPCS, RIOX2, SLC1A1, TSEN34, USP34, USP40, XK, ZFP64, ZNF384

Column: mmc2.xlsx-Table_S6-Unnamed_501
Genes (23): ACTRT1, BTF3, CASP14, CEP83, CIMIP2A, COL17A1, CRABP2, HMHB1, MAP2K5, OTULINL, PGM3, RNFT2, SBDS, SMPD2, SOCS2, SYNE2, TAS1R1, TRAPPC12, TRIM10, VDR, ZNF184, ZNF638, ZNF99

Column: mmc2.xlsx-Table_S6-Unnamed_502
Genes (23): ACOT11, CHRNG, DCAF17, DPF3, GCFC2, HPS3, HSD17B14, IFITM5, KCNAB3, KRTAP10-12, MYOM3, OR6C65, PPEF1, PPP2R5D, PRAC1, RNASE3, RPP40, SRCAP, SRRD, SSH1, TMED4, TUBA1A, ZNF462

Column: mmc2.xlsx-Table_S6-Unnamed_503
Genes (20): AMIGO3, ATP5PF, CYSLTR2, FTO, GPATCH3, HDAC3, HEYL, KRR1, MYO7B, OR8J1, PISD, PLA2R1, RAB29, RCN1, SESN3, SLC41A3, SMIM12, TERF2, ZC2HC1A, ZMYND11

Column: mmc2.xlsx-Table_S6-Unnamed_504
Genes (22): AAGAB, ANXA13, ASPH, CALCA, CCDC106, CCNE2, GPR75, IKZF1, KCNB1, MRPL13, NLRP9, NOL12, PAIP2B, PER3, PRKDC, PTK2B, SLC2A6, SOCS2, STMN2, TBP, UBAP2, ZER1

Column: mmc2.xlsx-Table_S6-Unnamed_505
Genes (21): ACTG1, ATP2C1, CHML, CHRNG, CLDN7, CNNM1, DQX1, EFL1, KCNJ15, LAPTM4B, LRPAP1, LYG1, PATE2, PCDHB10, PIGM, PRPS1L1, TLCD3B, TMCC1, TMOD3, TRIM13, WDR26

Column: mmc2.xlsx-Table_S6-Unnamed_506
Genes (22): ATP6V0A2, CEBPB, CECR2, CPXCR1, CYP17A1, EGFL7, FAM169A, GCLM, HEPN1, HEYL, HPS4, LCE6A, MRC2, NEFL, PI4K2B, POFUT2, SH3TC1, SLC30A6, TREM1, VCL, VRTN, WDR55

Column: mmc2.xlsx-Table_S6-Unnamed_507
Genes (22): AADAT, CBS, CHRND, HHAT, KRTAP2-2, LCAT, LZTS2, MEFV, NLRP9, NRIP1, OR2G6, PINX1, PNO1, POM121L2, POMK, PPP1R14B, RASD2, SLAIN2, TPGS2, TRA2B, TTC9B, UBTF

Column: mmc2.xlsx-Table_S6-Unnamed_508
Genes (21): CCDC120, CCR8, CLDN15, GPN2, HAO2, HMOX1, HTR1D, LONRF3, LZTFL1, NEU4, OR10H2, PANX1, PLD5, PRPF3, SLC12A4, TLCD3B, TRIM38, TSTD2, VPS13B, YIPF1, ZBTB14

Column: mmc2.xlsx-Table_S6-Unnamed_509
Genes (22): BRAP, COG7, DNAJC5G, DTWD2, EDARADD, EGFL7, EPHA2, EVA1B, KRABD2, MBTPS1, MC1R, MTF2, NUP205, PDZD7, POLR3F, RAB35, RBMXL2, SAYSD1, SERPINA5, TGM3, VAPB, XPO7

Column: mmc2.xlsx-Table_S6-Unnamed_510
Genes (21): CD300LD, EXOC6, FFAR1, GEN1, HEXD, KCNE4, KERA, KRTAP19-1, LRRC56, OAZ1, PDCD5, PDXDC1, SARM1, SLC16A2, TECTB, TRIAP1, TTC9B, TUT7, ZNF217, ZNF358, ZNF500

Column: mmc2.xlsx-Table_S6-Unnamed_511
Genes (21): ARB2A, ELMOD1, FAM111A, GNPDA1, GRB10, GSC2, LNX2, MDK, MORN3, NPRL3, OR5AC2, OR5K1, P4HB, PDCD2L, PDE6H, POU2F2, SIPA1L2, SLC22A7, SPIDR, SRRM2, TMEM245

Column: mmc2.xlsx-Table_S6-Unnamed_512
Genes (22): CDAN1, DBF4, DEFB109B, DIAPH1, DYDC1, DZIP1L, EDEM2, GPSM1, HAT1, LRRC52, MRPL40, MYB, OCEL1, OR5M3, P4HTM, POLR3F, PTPRJ, SLC2A1, SLC35A5, SPON1, TMEM14B, ZNF564

Column: mmc2.xlsx-Table_S6-Unnamed_513
Genes (22): ACP2, CCDC171, CSNK1A1, DAND5, ELOVL6, IAPP, MGST1, MRAP, MYO1C, MYOT, NUPR2, PRICKLE4, PROM1, REM2, RNF126, SLC29A2, SOCS5, UBL4B, USP7, YIPF2, ZC3H4, ZNF843

Column: mmc2.xlsx-Table_S6-Unnamed_514
Genes (22): ANKRD13B, ARHGAP24, ARMCX5, CBX8, CHAC2, DPYSL4, ELMO3, EMX2, KCNE4, MUC20, NPW, OR52E2, PINLYP, SESTD1, SMC5, SPEM1, SULT1B1, TGM2, TMEM132D, TMEM38B, TXN, YTHDF2

Column: mmc2.xlsx-Table_S6-Unnamed_515
Genes (22): ADCK2, AKNAD1, ASIC1, CRISPLD1, CYP2C9, ERMARD, FTMT, H2AC14, MDK, MLXIP, NANS, NCSTN, PARP15, PSPN, SERF2, SLC39A4, ST3GAL5, TAC1, TPD52L2, TRIM46, UGP2, ZDBF2

Column: mmc2.xlsx-Table_S6-Unnamed_516
Genes (20): CCL2, CDSN, DEFB132, DPCD, GNG8, H2AZ1, KDELR3, KRTDAP, LCE3E, MED28, MLLT10, MUTYH, MYB, NCKAP1, PLP2, SEMA4B, UBR2, UPP2, VHL, ZNF571

Column: mmc2.xlsx-Table_S6-Unnamed_517
Genes (22): ANKMY2, ARL5B, ASXL3, CCDC24, CPNE1, CYP3A5, DBNDD1, IL16, OR8J3, PDE10A, POLR3D, PON3, RAB28, SH3RF3, SLC39A1, SLITRK6, TAPT1, TRIM14, WASF2, ZAR1, ZBTB43, ZNF843

Column: mmc2.xlsx-Table_S6-Unnamed_518
Genes (22): ADAMTSL4, ATM, CASZ1, CHRAC1, COP1, COX4I2, DNMT3B, DZIP1, ENTPD6, KIF5A, LIN7B, NPW, PHC1, PLCXD2, RHOD, RNF187, SUOX, SYT6, TSPAN8, ZNF28, ZNF326, ZNF816

Column: mmc2.xlsx-Table_S6-Unnamed_519
Genes (22): DEFB118, ETAA1, EXT1, FAM107A, FAM78B, ITGA3, LARP4, MAT1A, NICN1, OR4K1, PSPN, R3HDM4, SELL, SGO1, SH3YL1, SLC25A34, SLC9A9, SQLE, SSTR5, TBC1D5, TRIP12, ZNF296

Column: mmc2.xlsx-Table_S6-Unnamed_520
Genes (21): ARL6IP4, CA9, CTSZ, DENND1B, DNAJB4, GALNT11, LCE3E, LMBR1, LY6K, MS4A15, OR4K15, PADI2, POMT1, POPDC2, PPP2R3B, PSMD6, RAMP2, SNX3, TBC1D1, TMSB4X, ZNF669

Column: mmc2.xlsx-Table_S6-Unnamed_521
Genes (22): ACSL3, ADIG, AOAH, ATP5PO, CCDC124, CCDC24, FAM181B, GJA10, HELZ2, IDNK, MAMSTR, MSGN1, OR11G2, OR1A1, POFUT1, RBM41, RNF121, STOM, TES, TLCD4, TMEM18, ZNF512B

Column: mmc2.xlsx-Table_S6-Unnamed_522
Genes (21): AMH, BMPR1B, C1QL1, CRIP2, DDX46, EFCAB13, GBP6, GPN3, GPR50, HARS1, IFNA7, ITGB2, NRARP, OR2AT4, PFN4, RHOD, SLFN11, SRPRA, TMEM184B, TNRC6A, VWCE

Column: mmc2.xlsx-Table_S6-Unnamed_523
Genes (20): ABRAXAS2, CDH18, CLRN3, CST8, EML5, GFAP, MEF2D, MIGA2, NCK1, NPR1, PIK3AP1, PLD4, POLR2C, RCHY1, RGL4, SSTR5, SYP, TIMM8B, VN1R1, XRN1

Column: mmc2.xlsx-Table_S6-Unnamed_524
Genes (21): CST9, GMFB, GTPBP10, H4C16, IL20, KRTAP3-1, LGALS9, OCM, PAPSS1, PSMD10, PSMD6, RHCE, SPATC1L, STT3A, SULF2, SWSAP1, TLE3, TMCO4, TMCO6, UBA2, ZNF641

Column: mmc2.xlsx-Table_S6-Unnamed_525
Genes (22): ATP2A3, BOD1, CEACAM4, F2RL2, INO80C, KBTBD4, KLHL11, LSP1, NUP43, PKDCC, POLA1, RBM41, SACK1F, SH3BGR, SOX18, TAF5, TMEM121, TMPPE, TPM3, TRAF3IP3, ZDHHC3, ZNF853

Column: mmc2.xlsx-Table_S6-Unnamed_526
Genes (22): AMH, APLF, CDC123, CHRNA2, CNKSR1, DAGLA, DIS3L2, GATAD2A, IRX3, LDAF1, LGALS14, LRRC3B, LRRC41, MAMDC2, MBTPS2, PLEK, POMT2, SLC7A5, TBPL1, THRA, UHMK1, UNC13D

Column: mmc2.xlsx-Table_S6-Unnamed_527
Genes (20): AP3M2, BYSL, CFAP91, GFAP, MDH2, MRPS14, MYBPH, NAT14, TBC1D10C, TFRC, TMC1, TMEM126A, TOE1, TSPAN7, TSSK6, TUSC1, TWSG1, UBE2R2, ZNF592, ZNF689

Column: mmc2.xlsx-Table_S6-Unnamed_528
Genes (22): COA7, DBI, DCDC2B, GALNT2, KIAA1586, LILRA5, LINS1, MGARP, NFKBIB, PGF, PMPCA, PSME2, QRICH1, RPP30, SIPA1L1, SNAI2, SPTBN5, SRP19, TRIM48, UBA2, USP36, WDR59

Column: mmc2.xlsx-Table_S6-Unnamed_529
Genes (22): CEACAM20, GRK6, HECTD4, IKBKE, MED21, MRM1, MT1E, MTBP, MUC2, NPY, NPY5R, NUP43, PGK1, RAB17, RCC2, RIPPLY2, SIGLEC9, STRA8, TNFRSF1B, TXNDC16, ZNF467, ZRANB1

Column: mmc2.xlsx-Table_S6-Unnamed_530
Genes (22): ADGRE1, CCT4, CHRNA2, CLRN2, CTU2, KRTAP6-3, MGME1, MINDY2, OR14A16, PRH2, PUDP, SGMS2, SLC48A1, SLC5A4, SOCS3, TPTE, TRIM26, TSNARE1, UGT3A1, VPS35, ZNF787, ZSWIM8

Column: mmc2.xlsx-Table_S6-Unnamed_531
Genes (21): CCDC112, CXCL10, DUOX1, FUT9, INSL6, KIF9, LCE1E, MCAM, MRPS14, NDP, NEIL1, NMBR, PPA1, R3HCC1L, RAD51AP1, RBM28, RGL3, SMOX, SNX19, ZC3H10, ZYX

Column: mmc2.xlsx-Table_S6-Unnamed_532
Genes (22): D2HGDH, ELOVL4, EVI5L, GAPT, GPATCH2, H2BC21, HOXA13, LGI3, LINS1, MAGEB1, NFX1, NNMT, OARD1, OR4C46, PJVK, PRPF40B, RHOQ, SLC25A37, UNC50, YPEL3, ZNF182, ZNF808

Column: mmc2.xlsx-Table_S6-Unnamed_533
Genes (21): CATSPER2, CGRRF1, CST4, DEFB1, FAM47E, ID1, ITPR3, KIFAP3, KRTAP19-2, LIPG, OMP, PHF20L1, POU4F2, PTER, RAB17, RBFA, TMC5, TOP3A, UGGT1, VIM, XAF1

Column: mmc2.xlsx-Table_S6-Unnamed_534
Genes (22): ADAM17, ADPRS, ARHGEF19, CDK6, CLRN2, EEF1E1, EXOC3L2, FNIP1, FOXI2, MBOAT7, MMP13, OR1D5, OR5P3, PLEKHB2, PRR5, QSER1, RHEB, TRIM40, TSPO, ZFP82, ZNF774, ZNF852

Column: mmc2.xlsx-Table_S6-Unnamed_535
Genes (22): ABCA10, ABHD16A, ALDH1A2, AMZ2, BLOC1S3, CASTOR1, CEBPZ, DDI1, EPHB4, FAABTP, HR, LCN1, MCAM, MSI2, NAF1, PBK, RBSN, SCAP, SERTAD4, SH2D1A, SKIC2, TRMT9B

Column: mmc2.xlsx-Table_S6-Unnamed_536
Genes (22): B3GALNT2, CELF6, MED12L, MYO5B, NOX1, NPY2R, PDHA1, PHF7, PPCS, PRPF40B, RAB2B, RAI2, RAPGEF1, RELL1, RERE, SLC25A26, SLC3A2, SMARCE1, ST8SIA1, TMPRSS11A, TTC32, YIPF3

Column: mmc2.xlsx-Table_S6-Unnamed_537
Genes (22): ANKRD1, ANKRD34A, BCL2, BRF1, C2CD3, CCNH, CLDN18, COL22A1, CST4, DOCK7, EHD1, FAM174A, FGF6, FLCN, OTULINL, RACK1, RPTN, SERPINA1, SLC39A12, TOM1, TRAM2, ZNF169

Column: mmc2.xlsx-Table_S6-Unnamed_538
Genes (22): AIMP2, APCS, ARPP21, BCS1L, CCDC138, CNTN5, DCDC2, DNAJB12, EXOC3L2, GCFC2, GLIS3, KRT24, MSANTD4, NAPA, NUDT16L1, NXNL1, PREB, SEC31A, TMEM91, TRIB1, ZKSCAN1, ZNF93

Column: mmc2.xlsx-Table_S6-Unnamed_539
Genes (21): ABHD11, ABRACL, APOLD1, BAIAP3, CASS4, CELF1, DOCK10, DSG1, EPN3, GFRAL, GLG1, HR, PARP6, PHKG1, PTPDC1, REG1A, STOML2, TSC22D4, UPK3B, WLS, ZC2HC1A

Column: mmc2.xlsx-Table_S6-Unnamed_540
Genes (21): AKNA, ATP5PD, BTG1, CCDC70, CDH6, CYP4V2, DCAF4L2, LRP2BP, LRRC7, SETD2, SLC17A2, SLC45A4, SMYD3, SPINK5, SPNS2, ST8SIA1, STAT6, TMPRSS9, TSPAN14, UBE2S, ZNF451

Column: mmc2.xlsx-Table_S6-Unnamed_541
Genes (19): ALOXE3, ARHGEF9, ASPH, BET1L, BICC1, CCNH, FAM124A, FAM47C, KLF5, LY6G6C, MTIF2, NAV2, PHLDB3, SELENOP, SHKBP1, TFDP1, UFD1, WARS1, ZNF708

Column: mmc2.xlsx-Table_S6-Unnamed_542
Genes (21): CASP4, CHML, DLGAP4, FAM3D, FXYD7, GMNN, INSL4, IPO11, KCNK17, KCNK7, NIPSNAP1, NOBOX, NXNL1, OR8G1, PGGT1B, PIP4K2B, UBE2G2, VMAC, YY1AP1, ZNF692, ZNF821

Column: mmc2.xlsx-Table_S6-Unnamed_543
Genes (19): ALCAM, AMMECR1L, CLEC4C, COX10, LMLN, NPFFR1, OR5H14, PANX3, PCDHB1, PGS1, PI4K2B, RALGAPA2, SLC33A2, TEX264, TPM1, TWF2, UBXN7, UPK3B, ZYG11A

Column: mmc2.xlsx-Table_S6-Unnamed_544
Genes (20): CHIA, CORO1B, CSRNP3, CYP2F1, DHX8, GBX2, KPNA6, LGI4, LZIC, MBP, NFKBIA, OSGEP, PRMT8, PTBP3, RHAG, SAR1B, SELENOW, SLC25A31, TSPAN14, ZNF652

Column: mmc2.xlsx-Table_S6-Unnamed_545
Genes (20): CAMKK1, CDK15, EIF2S1, GRAMD1A, HDAC8, HOXC8, LONRF1, MED27, NAV2, NRIP1, OR2D3, OR4N2, OR5T1, PTPRF, RIC8B, RTL8B, S100A6, TMEM38A, TMOD4, TSPYL2

Column: mmc2.xlsx-Table_S6-Unnamed_546
Genes (21): ADGRA1, ARHGEF10, ATP6V0E1, CCDC54, EFNA3, FAM3D, GYG2, KLHL21, LZTFL1, OSBP, PATE4, PLA2G4D, RNF185, SDHAF3, SEMA7A, SLC66A2, SRSF7, TBC1D19, USP37, VN1R2, YEATS2

Column: mmc2.xlsx-Table_S6-Unnamed_547
Genes (21): ALDH3A2, B3GALT5, BTG2, CDK4, DTX3, FNDC1, FUCA2, GPR179, KDM8, KLLN, LACTB2, NDUFB5, NPFFR1, PRSS58, RNASE13, SMARCD3, SORCS1, SRPX2, UBN1, USP13, ZNF23

Column: mmc2.xlsx-Table_S6-Unnamed_548
Genes (20): ANXA9, BCL2A1, BRAP, CCDC102B, CEP164, CRYBB1, CSNK2B, ELAVL4, GALNTL6, LRRC32, MRPL57, PLIN2, PRMT8, SETX, SLITRK1, STAU1, STXBP4, TIE1, TMEM186, TUBA4A

Column: mmc2.xlsx-Table_S6-Unnamed_549
Genes (21): ACOT8, AGBL4, ANKMY1, ANKRD34B, BRD7, EXOC6, FGD5, FPGT, KNL1, NOL4, OR4N2, PGM1, SFXN5, SIRPB2, SKP1, SNCAIP, STX19, TAS2R50, TFAP4, VOPP1, ZCWPW1

Column: mmc2.xlsx-Table_S6-Unnamed_550
Genes (20): ADGRA1, CIB3, CYP51A1, ECHDC3, LNX2, OTOR, OXSR1, PMM1, PSEN2, PSKH1, PTGFR, RBM12B, RFESD, RPS4X, SIX4, SLC36A1, SLITRK2, SP2, TIPE3, TRPC4AP

Column: mmc2.xlsx-Table_S6-Unnamed_551
Genes (20): ADPRM, CENPL, CUL1, GART, HAT1, IGSF10, KLLN, MIEF1, ORAI2, P4HA3, PHB1, PHRF1, PIM3, RBBP4, SOST, SRSF8, SULF1, TBCC, TRDN, ZNF384

Column: mmc2.xlsx-Table_S6-Unnamed_552
Genes (21): BBS1, BRMS1L, CH25H, EIF4A1, HDAC10, HIPK4, OR1J2, OR4C3, OR52N5, PER1, PTH, RABGAP1L, RDH16, SDK1, SLC5A10, SLITRK1, SOCS5, TM6SF2, VRK3, ZNF341, ZNF638

Column: mmc2.xlsx-Table_S6-Unnamed_553
Genes (21): AP1M1, ARMCX5, BRD7, CD207, CFAP73, COL26A1, CRYZ, FABP6, FUT2, GTF2H5, LBX2, MEX3D, PDHA2, PLXNA1, SPMIP8, TAS1R3, TMED4, TNFRSF9, TNRC6B, TTC39A, ZFAND3

Column: mmc2.xlsx-Table_S6-Unnamed_554
Genes (21): ABL1, ALDH1A3, ATF3, CIB3, DUSP11, EDDM3A, EEF1AKMT3, FBXO2, FKBP14, H3C8, HID1, KRTAP10-5, MAU2, NANS, NUCKS1, PAGE2, PGLYRP4, PNLIPRP3, SLC22A4, SYN2, TERF2

Column: mmc2.xlsx-Table_S6-Unnamed_555
Genes (20): C1QTNF9B, CCL8, COPS2, DBP, DENND5A, FOXD4L1, HEXIM1, LAMC2, LMTK2, MED28, MIEF1, OR5AU1, OR8D2, RNPEP, RPS6, SLC37A4, SLC9A8, TROAP, UBAP2, VSIG4

Column: mmc2.xlsx-Table_S6-Unnamed_556
Genes (20): ANKMY2, ARSK, DVL2, EFNB3, EMX1, ENPP3, GRWD1, HIPK4, MAP7D1, OR8D4, PGC, PRDM14, PREP, SGCB, THBS4, TIGD4, TRIM13, TXNDC2, UNC13A, VPS41

Column: mmc2.xlsx-Table_S6-Unnamed_557
Genes (21): ACTA1, ASAH2B, ATG4C, CD14, CLSTN3, FAM114A2, FBXO16, IL21R, INHBC, LBX2, MMUT, MRPS21, PLSCR4, PSME3, PTPRT, SPEG, TIPE1, TRIOBP, TRPM5, WDR55, ZNF816

Column: mmc2.xlsx-Table_S6-Unnamed_558
Genes (21): ACKR3, ADH6, CALB2, DEAF1, ETAA1, EXD3, GLRA1, IFIT2, MUC5B, PCP4, PGLYRP4, PLCL1, SLC22A1, SMN2, SP1, SPATA6, STAMBP, SWT1, TMEM132B, TMEM9B, TRA2B

Column: mmc2.xlsx-Table_S6-Unnamed_559
Genes (21): AFF2, CCDC18, DENND1B, FLT4, IGFN1, LMTK2, MACROD1, MTHFD2, NUDT8, NYAP1, PANK1, PGAP6, PSMA7, SCG2, SERPINI1, SRSF6, SYNE4, TRIM15, USH1G, VAMP3, VPS13B

Column: mmc2.xlsx-Table_S6-Unnamed_560
Genes (20): ACSL3, DDX39A, EMX1, EPHA7, FARP1, MC5R, MIXL1, MKS1, NKD1, OR4S1, PCTP, PLCD3, PLPP2, PORCN, RAB35, RPN1, SCN2B, SENP1, SETBP1, SH2D3C

Column: mmc2.xlsx-Table_S6-Unnamed_561
Genes (20): ACTA1, AMBN, CKB, ETFDH, GPN3, H3C12, KCNA5, LIAS, LMOD1, MIA3, OIT3, OR6C3, PNLIP, PRSS35, RASGRP4, RDH13, SDHB, SUPT4H1, TAS2R31, ZNF500

Column: mmc2.xlsx-Table_S6-Unnamed_562
Genes (21): ASCL3, CATSPERB, CD6, GNPDA1, H2BC5, HAAO, INPP5E, LETM2, LY86, MAP10, MCM4, NAB2, NPAS3, RCHY1, SBK2, SMN2, TERT, TMEM179, WDR38, XG, ZNF100

Column: mmc2.xlsx-Table_S6-Unnamed_563
Genes (21): ALKBH2, C2CD2, DCSTAMP, FAAH2, GMFB, HPX, KEAP1, KLF15, KLKB1, MFN2, PANK1, PIAS4, RHCG, SLC43A3, SNTB1, SPATA3, SPATA4, TRIM27, TUFT1, UCN3, ZNF564

Column: mmc2.xlsx-Table_S6-Unnamed_564
Genes (19): CHD2, CNTN6, DRC7, ESX1, IPO4, LRWD1, METTL21A, MIXL1, MOSPD1, PCYT1A, PKP3, PNPLA7, PRSS36, SAAL1, SPACA3, TAF5, UGT2B10, WFDC1, ZC3H4

Column: mmc2.xlsx-Table_S6-Unnamed_565
Genes (20): AKR1C2, ANKRD30BL, ARL6, ATXN7L1, CEP290, ETFDH, GALNT10, HSD11B1, JAGN1, KLK9, LAMA2, MAGEB10, MBTPS2, RHD, SMC5, STK36, TBC1D30, TIMP1, TPP1, ZIC5

Column: mmc2.xlsx-Table_S6-Unnamed_566
Genes (21): C2, CCDC34, CCN5, CDH12, CIP2A, DNALI1, EFR3B, FTH1, GHR, H1-0, KBTBD2, OR1E1, OSTN, PLAA, PSD4, SERGEF, SHOX, ST3GAL5, SUSD1, TWSG1, WDR38

Column: mmc2.xlsx-Table_S6-Unnamed_567
Genes (18): ABHD10, CYTH1, DCSTAMP, GPN1, GRAMD2A, LETM1, MORN4, OR4D9, OR4K14, RELT, SNX22, SPINT1, SRP19, STX1B, TM4SF5, TMC2, TXNDC11, UBXN1

Column: mmc2.xlsx-Table_S6-Unnamed_568
Genes (21): AGA, ARHGDIG, BRSK2, CSRNP1, DRC7, E2F8, FAM8A1, FLI1, GNPNAT1, HAO1, MAX, RPL28, SEC24D, SHCBP1L, STAT5A, TAB1, TEX12, TMEM101, TMEM114, TOMM7, TXNRD1

Column: mmc2.xlsx-Table_S6-Unnamed_569
Genes (20): ABHD6, ADM2, CNOT3, FBXO5, IL13RA2, KATNB1, KLK9, MMP2, MPND, NKX6-1, OR13C3, PGK1, RAB9B, RABEP2, SEMA4D, TTBK1, TTYH3, TUBB2A, VCX2, ZBTB43

Column: mmc2.xlsx-Table_S6-Unnamed_570
Genes (20): ASTN2, BMP4, COMMD6, DNALI1, EEF2K, FUT8, KAZN, KIAA0586, KLHL41, MBLAC1, MCCC1, MEST, MYPN, PHF1, PKD2, SS18L2, THBS3, TMEM151B, TTYH1, ZNF28

Column: mmc2.xlsx-Table_S6-Unnamed_571
Genes (21): ADGRL4, CACNG2, CSDE1, DCHS1, DHX38, EIF3K, FASTKD2, FHOD3, GHRL, HELLS, KRABD3, OR10H4, PLAU, PLOD1, PTPRN, SGMS2, SGO1, SLC25A20, TIGD1, TM4SF5, XAGE3

Column: mmc2.xlsx-Table_S6-Unnamed_572
Genes (20): ACVR2A, BSPH1, CCDC112, CLDN12, FAM149A, H2BC3, HNRNPLL, MRPL16, NDUFA10, PABPC1L, PDE6B, PKLR, PRC1, RHBG, SLC25A11, SPINK8, TBKBP1, TMEM114, TNS2, ZNF669

Column: mmc2.xlsx-Table_S6-Unnamed_573
Genes (19): AGFG2, CCDC134, CITED4, FBRSL1, H1-4, HYAL4, IP6K2, KRTAP2-1, MAFF, OR13C3, OR51I2, PLA2G5, PTCH2, RBAK, RIBC1, SLC35A2, UXT, ZNF512B, ZNF615

Column: mmc2.xlsx-Table_S6-Unnamed_574
Genes (20): ABCC5, CHGB, EIF3I, EXPH5, IGLL1, KIAA0586, MISP, OR5A1, OR5D14, PHGR1, PRRT2, PWP1, RAB3B, SLC5A2, SUN2, TCF20, TCN2, TMEM217, TNRC6A, ZCCHC24

Column: mmc2.xlsx-Table_S6-Unnamed_575
Genes (19): ANGPT2, CCDC149, CCDC89, ERCC8, FAM219A, FASTKD2, GNRH1, KIAA0040, KRT27, MAGEB18, MFSD6L, NPBWR1, NTN5, PHF12, PIP5KL1, RHOQ, TIMM8B, UBXN10, WFDC9

Column: mmc2.xlsx-Table_S6-Unnamed_576
Genes (19): ACVR2A, ALDH7A1, BCR, ESRRA, GRXCR1, KCNC2, L3MBTL4, MAPK13, NEURL1, NHLRC2, PABPC5, PHF20L1, PIP5K1A, RNF166, SPATA31C2, SWSAP1, TMA16, ZMYND19, ZSWIM3

Column: mmc2.xlsx-Table_S6-Unnamed_577
Genes (20): CAMKK2, CCDC134, CHI3L1, DENND2A, EDN3, EFNA1, FNIP1, GTPBP6, KCNJ5, LTO1, MST1, OPN1MW, PGBD2, RNF144B, SMARCD2, THNSL2, TPM3, ZBTB8B, ZNF214, ZNF426

Column: mmc2.xlsx-Table_S6-Unnamed_578
Genes (18): ADGRL3, CMC4, DCAF12L2, DHX37, FAABTP, FAM171B, HEPHL1, KIF3A, MISP, NEO1, PLEK, RANBP3L, RNF139, SLC6A3, SPINK4, ZBTB45, ZGLP1, ZNF219

Column: mmc2.xlsx-Table_S6-Unnamed_579
Genes (20): ARFGEF3, ATXN7L2, CD58, CLOCK, CSKMT, GLIPR2, IL23R, IL31, NPBWR1, OBP2B, OLFML2B, PDLIM3, PREX2, RPL26L1, SBSN, SNAPC4, SYTL3, TOE1, VEZF1, ZSWIM5

Column: mmc2.xlsx-Table_S6-Unnamed_580
Genes (20): AQP2, BCCIP, CENPU, FASTKD3, KLK4, KRT85, KRTAP6-2, L3MBTL4, NRDE2, PFKFB4, PGF, SIAH1, SLC7A6, TLN2, TTC32, WFDC10A, YKT6, ZDHHC5, ZFP41, ZNF337

Column: mmc2.xlsx-Table_S6-Unnamed_581
Genes (19): CDK5RAP2, FAM174A, GJA8, GJB5, KCNJ5, KDSR, LENEP, LRCH4, MLKL, NDST2, NSMAF, PACRGL, PSMG4, RCC2, RPGRIP1, SLU7, SPINK13, TAC3, TMPRSS11F

Column: mmc2.xlsx-Table_S6-Unnamed_582
Genes (19): DNAJA1, GRAMD1B, LHFPL1, LRRC20, MEX3A, MSANTD4, NLRC4, PEX11G, PHLDB1, PPA2, SLC46A1, SPOCK3, STIL, TMEM14A, WDR75, ZBTB12, ZBTB37, ZEB2, ZNF883

Column: mmc2.xlsx-Table_S6-Unnamed_583
Genes (20): CACNB2, CST7, DHX16, DOCK10, ESPNL, KRT75, MYH3, NBPF1, OSGIN1, PLCB1, PPFIA3, PRH2, RERG, RPS6KA6, SBSN, SCGB3A1, SLC38A12, SLC60A1, TESPA1, YTHDC2

Column: mmc2.xlsx-Table_S6-Unnamed_584
Genes (20): BHMT2, BMP1, BUD13, CENPU, CSMD2, CYP4V2, GOT1L1, HEATR1, HPCAL1, KIAA1549, KIF9, MAP3K9, MILR1, MUC21, PPP1CB, SLFN14, TESK2, TSHZ2, VHLL, WDR44

Column: mmc2.xlsx-Table_S6-Unnamed_585
Genes (19): ACOX3, ARHGEF10L, GAL, GJB5, IGFL3, KRT23, LARS2, MAB21L3, NKIRAS1, ODF4, PAPOLG, PURA, TBC1D10B, TINAGL1, UBASH3A, UBE2J2, VSTM2B, ZNF708, ZNF808

Column: mmc2.xlsx-Table_S6-Unnamed_586
Genes (20): COL25A1, FOLR3, GJB7, HSD3B7, IDS, IL18, OR2AE1, PALMD, PGGT1B, POU4F2, PRTN3, RRAGA, RSPO1, SCAMP1, SENP5, SMYD5, STIL, TAF1, TJP3, ZAN

Column: mmc2.xlsx-Table_S6-Unnamed_587
Genes (20): ALCAM, B3GALNT1, CEP131, CEP41, CNPY3, DHX16, DMC1, DUSP12, EHHADH, NKX6-3, NOAZFP, POGK, RHEB, RPS6KA3, RYR1, SOX15, TECRL, UNC80, WRAP73, ZSCAN4
